Paper: PMC5173106
Gene lists read by software from the paper's tables and supplementary files (Rummagene). Names were converted to human gene symbols, whatever the organism studied; row order is not kept.

Column: oncotarget-07-41929.nxml--Gene_Name
Caption: (Supplementary Table S4). Among the most significantly downregulated genes there are: FGF18, CDH6, CHRD, ZBED**2**  Differentially expressed genes that are significantly modulated after PAX8 silencing in FT194 cellsCDH6SNORA26FGF18CHRDKLHL14EPHB1ZBED2TLL2PAX8BAALCMALDCDC2LOC643201ADAMTS14CNTN4ANXA2FAT2ANXA2P2ROR1LMLNSERPINB2FPR1PAPPAPTGS2NRKST6GALNAC5THBDCCL20RHOBF3TGFB2ZCCHC2DCNMX2RSAD2MSRB3METMX1CYP1B1NCOA7
Genes (37): KLHL14 FPR1 MX1 LMLN PAPPA PTGS2 BAALC MX2 MET SERPINB2 NRK ANXA2 ZCCHC2 PAX8 ROR1 CNTN4 FAT2 ADAMTS14 RSAD2 TGFB2 DCDC2 CCL20 NCOA7 RHOB DCN THBD F3 MAL ZBED2 EPHB1 CDH6 CHRD ST6GALNAC5 MSRB3 TLL2 FGF18 CYP1B1
